Paper: PMC7571126
Source: Rummagene, which extracts columns of genes from supplementary tables. Genes are given as human symbols even where the study used another organism, and not in the table's order.

Column: molecules-25-04269.nxml--Sample_Number_1
Caption: toad venom and the standard was 0.771–0.984, indicating certain differences among the 21 batches (**Table 2**)  Similarity of fingerprints’ chromatogram of toad venom extracts from 21 batchesS11S12S13S14S15S16S17S18S19S20S21
Genes (8): RPS13 RPS16 RPS19 RPS18 RPS20 RPS17 RPS15 RPS21
